Source: Rummagene, which extracts columns of genes from supplementary tables. Genes are given as human symbols even where the study used another organism, and not in the table's order.

Genes (257): MEF2B, KCNRG, STARD5, P2RX2, DLEU7, CH25H, SPMAP2, RNF138, ANKRD17, SPIRE1, ROR2, GRIP1, CHD1L, TBXAS1, HCST, NUMB, HNRNPD, NEU2, CDK2, GGA3, ADARB1, ACOT1, PFKFB3, AMN, GOSR2, FXYD5, H2AC21, RPEL1, VSX1, XPO1, CALR3, HS6ST3, PHOSPHO1, CPSF2, COL5A1, IKBKE, PTPRD, SUGT1, MMP19, ZFP36L1, MELTF, TDRD1, CCNC, CDO1, TSPAN11, LSP1, VEGFC, CST11, TEP1, RBP7, RBMS2, MDM4, POU3F2, CPSF3, COL27A1, CLEC7A, MAZ, EMP2, CDC42EP5, FJX1, AQP9, PRKCH, BCL9, ADPRHL1, NUP133, SVIL, B2M, RIN3, CSRP3, PODXL, SNX5, TUBB3, SEMA6A, WASF2, DPM1, USP6NL, SDHC, SPAG6, ADAMTS17, PROM2, TMEM102, TOP3A, ALDH1L1, PLEKHF1, RBM6, ZIC2, MECOM, FAS, DDX39A, RRBP1, FOXC1, TRMT10B, CDH6, NPAS4, RENBP, SLC44A4, RBMS1, SLC25A22, CHPT1, ARHGAP6, CLDN15, LNPEP, ADAM21, TMEM88, NOS1AP, OXT, ABCC10, UPK3B, CENPP, KCNE2, PXT1, TRERF1, NME7, MRC2, ADRB3, CYP2U1, CUZD1, GRAP2, DNAJC14, ADAMTS19, LAT2, IFITM2, RSPO3, CLDN7, HEG1, HARS1, MAP3K8, NCOA3, VILL, TRIT1, TIGD3, ITPR3, USP1, CORO2A, S100A9, CYP11B2, GTF2B, IRAG1, ACTG1, LZTS3, SDHB, YARS1, FOXB1, EGFR, ADM, IFITM3, ADORA2B, DEPDC5, KCNJ6, SULT2B1, SPAG5, TMEM150A, COBLL1, SLC16A3, SLC2A8, WDR13, EGR1, TFF1, TRIP4, ARL6IP6, WDR77, GREM1, RNF38, PIGB, HSD17B1, PTPRM, TRAM2, SIX1, TRAF4, CDK18, RGS19, FZD3, ABCA7, DMRT2, CRB3, GHRL, CNP, SEL1L2, HOXA13, SOAT2, CLDN11, UBB, ADAM15, STARD13, AASDHPPT, PCDHGC5, DAB2, AKT1, BCL2L12, ARPC1B, GLIS2, RNASE4, AK5, SERPINC1, IL17RD, MRPL15, RNF34, RPL23, UBD, GBP6, BMP1, POLQ, SLC22A9, GP9, LIN28A, TOR3A, GADD45GIP1, SLC17A1, DEF8, LRP5, CSPG4, LTK, PPP1R3A, GPC2, P2RX6, RAD54L2, KANK4, PSPC1, BRD4, SELENBP1, DSG2, GRIN3B, SFMBT2, OVOL2, ART3, RAB39B, HHAT, PLXNA3, RBM38, EXTL1, RGS3, CELF3, CFTR, BMPER, ATM, KTN1, TRIM29, CHRNA9, PRPF38A, PDE1C, RFX3, FOXM1, RASSF2, CASP8, SLC52A1, LRP8, IQCF3, RAPSN, JRK, LGALS9, TYW2, UBE2S, PLSCR2, CLTA, ITGA11, ARHGAP24, LDHD
Column: 12177_2009_9045_MOESM1_ESM.xls-Ins2_changes-S100A8
Caption: experiment, 333 probes, corresponding to 307 genes, were differentially expressed (p < 0.05 and >**1**)  (XLS 86 kb)

Genes (224): CLDN2, SCLT1, IRGM, IFITM1, MAMDC2, GRK5, TM6SF2, EPS8L2, IL17RC, MTAP, TNMD, GPX6, TSPO, ANLN, RIPPLY3, RAB3B, PCDH7, CAPG, FOXL1, SPATS1, UCK1, INSL6, GBP4, NOTCH3, PLD1, PROX1, OTX1, ATP2B2, CPNE2, AMHR2, SLIT1, RRBP1, IFIT3, MAP3K8, B2M, LTBP1, CHFR, IFITM3, ARHGDIB, CALY, NEDD9, NUCB2, USP18, EPM2A, PSCA, ZIC1, FSTL1, AHNAK, LSAMP, CASP1, SERPING1, PGLYRP1, CPSF4, RHOJ, PARP14, LPAR3, RAPGEF3, FMOD, RARB, CSNK1G1, INHBB, DNASE1L2, IQGAP2, SLC13A3, ITPR3, TPD52L1, GPR156, MR1, NECTIN3, ANXA2, ASIC4, LGALS9, RTKN2, VWF, ADH7, UBE4A, S100A11, NPPC, TGFBI, MRPS10, LOXL1, OPN1SW, PPP1R14A, SELENBP1, GPR35, MUC1, CDC5L, TCF20, PRSS27, GALNT12, IRAG2, GDAP1L1, GJA1, KCNQ2, RFESD, NNAT, RIGI, SYNE1, KCNK5, HEPH, MX2, DMD, SLC15A2, CLEC7A, METRNL, EIF2AK2, TPCN2, PLK1, UNC45B, GALC, STK35, KIF17, SDCBP2, SYTL5, BCAS1, GLDC, NRG1, HEATR1, TGFBR1, COBLL1, LRSAM1, COL18A1, FRK, TBX3, RPGRIP1, GRB7, GSTM2, WNT9A, SEMA6C, FKBP10, SLC26A4, VPS8, KIF5A, SEC16B, GPRC5C, CH25H, SLC4A4, ALDH1A3, PDGFRA, PPFIBP2, HOXB5, MANF, BMP7, BEST2, KLHL6, LGALS3, ADAMTS4, LCN2, GBP2, EPHA6, SYF2, XPO1, SLC39A12, ROR2, NELL2, TNFRSF1A, ELF3, CLK1, SLC7A11, BIRC6, MST1, TAC1, IRF8, LGALS3BP, BDH2, DYNLRB2, NBL1, CACNB3, MXRA8, ELL3, EGLN3, IL22RA1, SVOPL, ADAMTS19, MYL1, CRHBP, CHRNB1, ATRX, CLEC1A, PLAC8, CTU1, MCAM, CPQ, RCCD1, MRGPRF, FBN1, NOSTRIN, NFATC4, IFI35, CYP39A1, GDF10, RIOK2, LY6S, TRPM3, GPX3, ARMCX6, PDZRN3, RGS6, DPH7, THG1L, WFDC1, TOR3A, OTOP3, PLIN4, PLSCR2, WNK4, GSTM1, SLC6A13, RAD9A, PCOLCE, GP2, CNIH1, EGFR, IFITM2, PLXDC2, UBTF, TMC6, GSTO1, CSRP3, SCEL, RAB1B, TNFAIP8, SLC13A4, CNOT6
Column: 12177_2009_9045_MOESM1_ESM.xls-STZ_mouse_changes-A330015D16RIK
Caption: experiment, 333 probes, corresponding to 307 genes, were differentially expressed (p < 0.05 and >**1**)  (XLS 86 kb)

Genes (18): ADAMTS19, RRBP1, CSRP3, COBLL1, TOR3A, LGALS9, SELENBP1, ITPR3, IFITM3, B2M, EGFR, PLSCR2, CH25H, IFITM2, ROR2, XPO1, MAP3K8, CLEC7A
Column: 12177_2009_Article_9045.nxml--Gene_symbol
Caption: experiment, 333 probes, corresponding to 307 genes, were differentially expressed (p < 0.05 and >1.**4**)  Common changes between the two models identified in the microarray discovery experiments2310016A09RIK2310061N23RIK2810004A10RIK9030221M09RIKADAMTS19AU040576B2MBC004728CH25HCLECSF12CML4COBLL1CSRP3D930038M13RIKEGFRH2-AB1IFITM2IFITM3ITPR3LGALS9LOC56628MAP3K8PLSCR2ROR2RRBP1SELENBP1TOR3AXPO1

Paper: PMC2816812
